Paper: PMC12790736 (part 2 of 4)
Source: Rummagene, which extracts columns of genes from supplementary tables. Genes are given as human symbols even where the study used another organism, and not in the table's order.

Column: mmc2.xlsx-9-TDMBvsAMP-geneID
Genes (712): ZNF662, POLQ, GIMAP7, HLA-DPA1, SDSL, TAGLN3, IL21R, CLIC6, RTL1, TSHZ2, MARK1, EPHB6, SHISAL1, KCNA5, DBH, LRRC3, SERPINB7, ABHD17C, NRARP, RNF144A, GGTA1, RPL39L, H2AC20, SOX11, ESAM, SERPINA3, UNC13D, ARTN, DMRTA1, ACKR1, PDE10A, ADAM22, HLF, CCDC85A, JPH1, C1orf105, RAB3B, JAKMIP3, MELK, INHBE, SELENOP, FOLR1, TOGARAM2, WSCD1, MTMR11, NPIPB3, LACTB2, AURKA, NCAPH, PPP1R9A, LPAR2, RASSF9, PRG4, PRKCB, COL4A3, ADGRF5, RADIL, PCDHGA9, MYMK, CHRNE, STEAP4, PSD, CAPG, SDC1, CDKN2A, PFKFB4, SEMA4D, AVPR2, EDN3, BMP5, PDZK1, ANGPT2, GJA4, CCNE1, TINAGL1, MPV17L, MLXIPL, ODAD4, HOXC10, PREX2, HOXB5, NOS3, GRIK4, RGL3, C1QTNF7, CPA1, UHRF1, FOXM1, AURKB, DRP2, DOK5, MSI1, PTGES, NICOL1, PAQR4, PRIMA1, TP53TG5, ATP1B2, TCHH, TDRP, DTL, CENPU, OPN5, BTC, NDC80, ARPC1A, MYF5, EDNRB, FTCDNL1, HYAL1, XRCC4, TMEM233, GRTP1, NKD1, LINGO3, CFAP45, SLC16A10, RARB, KCND2, BMP8B, SH2D3C, CADM2, LOC105379199, SERPINF2, WNK3, SLC6A16, LTK, CA2, HEY2, THSD7A, FER1L6, SORL1, CNR1, PTCHD1, RERG, COL23A1, FAM107A, TNFRSF4, WNT9A, TMEM273, MEIS3, P2RX5, BDNF, CLIC5, ACOT1, KIF5C, PLN, DSCAM, KCNF1, ADCY2, ZNF410, FOSB, DIPK2B, MSX2, HIF3A, NAALAD2, WNT11, PLK1, SLC37A1, APOB, CXCL14, GNA14, NTRK2, SLC4A8, COX20, KIF18B, SLC6A1, ACSM5, CD93, ADORA1, MGAT4A, LIPG, MYH1, DIAPH3, PLEKHD1, PCDHB11, PRSS12, DIRAS1, FRZB, CCNA2, MOB3B, DEGS2, HOXB6, ADGRG5, MNS1, TCAP, TRPV4, TNK1, MYRF, ODAD3, DIPK1B, AKR1B15, NPTX2, MB, TACR3, MPIG6B, JSRP1, LRATD2, HRH1, HS6ST2, ARC, MATCAP2, AP3B2, FYB1, PLPPR3, EFCAB13, GPRC5C, NUP210, C11orf87, COL4A4, LEAP2, KCNH2, DOCK8, ADAMTS17, LPL, CEP55, ST8SIA5, WNT10A, PERM1, PARM1, PLBD1, ZNF385B, BNC1, VANGL2, LRRC15, CEND1, CHL1, SBK2, PAPLN, ANG, AMH, PTPN3, RBFOX3, BMP2, H4C3, MARCHF4, LCNL1, ZNF793, FRMPD1, PBK, RNF180, EFHD1, NDUFV2, MAL, DGKG, SLC46A1, CYP4B1, EVA1C, ST6GAL1, C13orf46, POU4F1, IL33, PLEKHN1, TMEM108, ARG2, RTKN2, STOX2, TMC4, MMP17, SLC27A6, TMPPE, SLC2A4, ARAP2, WNK2, ATF7IP2, OTULINL, MAFB, PDK4, ITGB6, RTEL1, H1-4, RBFOX1, SMPX, DSCAML1, HRNR, KLHL33, MMP1, NFATC2, MLLT11, RASGEF1B, TMC6, PSG4, MYF6, ENPP6, F2RL2, CDCA5, SDK2, CDK1, ZSWIM5, C1orf115, BTNL9, EHHADH, HOXC11, HS6ST3, IGF2BP1, C10orf71, GIMAP8, PYDC5, MEOX1, BUB1, TNFSF4, ZNF711, ATPSCKMT, PKMYT1, P4HA3, ILDR2, LRRN1, DOC2B, TCEAL2, ENPP5, FAM149A, EMB, LBX1, VAV3, NAT1, KIAA0825, TRDN, H4C16, TPD52, NRAP, MMP16, CES1, ZDHHC15, SPEF2, KLHL31, PLIN5, ASXL3, CA13, EPHB2, SCARF1, MAPK4, NRG1, NME9, CDH5, TSTD1, FRMD5, HELB, TIE1, ZBTB16, DKK1, HJURP, C10orf90, PTH1R, RASGEF1C, RNF182, FGF13, LAD1, TMEM150C, OTUB2, SLC16A4, ADGRA1, SLC22A3, SHANK1, RASGRF2, TMEM216, TLE2, PDPN, RAB20, LYPD5, PLEKHH1, PRRX2, KY, BOLA3, HRCT1, SLC38A5, CACNB2, ZNF620, PCDH12, DIO3, EGFLAM, RGS5, TOX2, SRL, ANKS1B, CMTM7, HLA-DPB1, CISH, USP6, PAX1, FHIP1A, CDH23, BRSK2, CYSRT1, NOTCH4, SLC45A3, PDGFD, ATP8A1, CDC6, ANK3, CPAMD8, ADAMTS9, IGFBPL1, H4C2, KCNK5, TRIM59, PROSER2, OLFM1, UBE2T, NFE2L3, BACH2, FAM184A, KIF1A, PCDH1, RNF224, CD74, MYOZ2, TBX6, FMN2, LRRTM2, PAQR5, TULP2, GLB1L2, E2F7, POC1A, TRHDE, CACNA2D3, CIMIP2A, SCARA5, TEX101, ANO1, E2F2, TBX5, PDZD4, PCDHB4, CHST1, ALDH1L1, TFCP2L1, MYBL2, GBP4, C4orf54, LRRC3B, RNF157, ERFE, SLC10A1, FBXL22, CABP4, ENTPD8, KIAA0040, TRPM5, SOX5, SGSM1, PAMR1, NLGN4X, CLMN, TPO, RARRES1, NTRK1, ARHGAP11A, KCNJ12, MYLK2, CYP4F11, FGF5, EPB41L4A, CHAC1, HSPA6, XIRP2, ADH1B, LIN7B, TCF15, EPHX2, PRTG, ADAMTSL3, VGLL2, FHL5, RYR2, PACSIN1, SLC16A12, ALDH1A2, KANK3, NAP1L2, TPPP, G0S2, PRRT4, FAT3, SFMBT2, ZNF536, KDR, RHOD, CDC50B, GRIK5, NCAPG, KIAA1549L, CLDN11, CHODL, PDE3A, NPAS1, EBF4, SLC7A2, C2CD4B, CECR2, PEG3, CENPW, TCIM, MYO1G, FOXP2, KIF20A, PKP2, DDT, CD37, NTRK3, CDHR5, FABP4, PPM1N, KLF15, USP44, DLL4, TRPV6, RASIP1, GIMAP4, MYOZ1, CEP295NL, ARFGEF3, SACK1F, CA3, RASGRP1, PLEKHG1, IL20RB, PTX3, C14orf39, SHCBP1, GNG7, SLAIN1, ZMAT1, SMTNL2, TMEM255A, ANGPTL4, CCBE1, GALNT6, APCDD1, FAM240C, CDK15, PCDHB15, PCDHA10, GALNT5, NRIP2, SMOC2, NTN1, CTNND2, PHF21B, AVPR1A, RGS4, FZD3, DRD4, FIBCD1, TRIP13, ZNF221, NPPC, PCDHGA8, PTPN6, SPARCL1, KEL, MAF, SHC2, DRD1, MAP1LC3C, ASPM, LSAMP, ZNF727, PAX7, PDZD2, TNFRSF11B, NXPH3, FZD10, PNMT, EPHA1, C2CD4A, IGF2, RND1, SHD, GREM2, KIF4A, CDC20, MYBPC1, TNNT2, ITIH5, NOSTRIN, HSPB3, CAMK2B, MT1M, PDE1A, CDH4, CENPM, ADAMTSL5, SYT17, VWCE, ALX4, PIMREG, PLVAP, TRPV5, CYP46A1, CACNA1H, RAB37, ZNF630, CCDC88C, ZFP92, SMCO4, ZBED6, LOC122539214, TENT5C, RAB44, ABCB9, VIPR2, FNDC10, NMNAT3, ACTL10, ZNF497, FMO2, GPIHBP1, PARP15, TTC9, ACTN3, SRSF12, EDA, IGF2BP3, KCNE3, HLA-DRA, SLC7A11, CDCA8, GALNT17, SERPINA5, CDCA7, PGR, COQ8A, NOMO3, RBPMS2, CCDC3, TSPOAP1, MEOX2, XPNPEP2, SHE, PCDH19, OTUD7A, SCG2, DMRT2, FJX1, ANLN, KCNJ8, CX3CL1, MUC3A, TC2N, GPR4, SMIM10L2A, NRG2, TSPAN7, POU5F2, TIAM1, ETNK2, MYCN, ACADL, CDH2, MERTK, DUSP2, SLCO4A1, DLK1, FGD5, KBTBD11, CCDC121, LDLRAD4, EXTL1, SULT1C4, ESRRG, SACK1D, SNX32, GNAL, IL10RA, KCNT1, CHTF8, CSF3, HTR4, CALCR, CADM3, HLA-DRB1, CD200, NR4A2, SLC24A4, SLC29A2, RASGRF1, H2AC21, RNF39, CENPI, ABCA10, CEP15, CASS4, APLNR, ANKHD1-EIF4EBP3, PRDM16, CFAP70, CDCA3, RPL3L, PEAK3, RASGRP2, IL11, BIRC5, CCDC181, ZNF385C, SLC2A12, PIGB, CXCL2, CXXC4, EMILIN3, SLC5A9, ZNF519, MAOA, ZNF853, KREMEN2, L3MBTL4, ADAMTSL1, PRKCQ, ITGB4, ITIH3, MGST1, EEF1E1

Column: mmc2.xlsx-10-TDMTvsAMF-geneID
Genes (1185): TCF20, ADAMTS4, SCUBE3, SLC17A9, KLHL38, KCNJ6, ADM2, FOXM1, ADCY7, VAX2, SPIN4, GARIN1A, SLC38A5, CCBE1, STX1B, AK5, CSDC2, HR, RNF125, FBLIM1, NECTIN1, PAK4, CLEC3B, ABI3, ABCC3, MTHFD1L, H1-4, GRK3, SFXN2, ANKRD33B, MMP28, FZD8, ALOX5AP, TM4SF18, GPRIN1, PLAAT1, FCER1G, PABPC1L, PIMREG, ZSCAN22, HHATL, HCN2, FNDC1, PPP1R1A, ASB15, IKBKE, DNAH1, PRKCQ, MKI67, NACC1, COL4A3, MAPK11, CLMN, FNDC10, ESYT3, TAF4, SH3RF2, FBXO40, STRIT1, CLSPN, ZNF687, BEST1, ZNF8, DDO, PPP1R37, BCHE, CLBA1, LAMA1, CCDC136, DIRAS1, ZCWPW2, CDON, FGD5, GGTA1, SPINDOC, LTK, MXRA5, NCR3LG1, PCDHGA4, SEMA4D, MMP1, ELOVL6, MAGEE1, MFSD2A, RPL3L, TMEM200B, COX4I2, TRIM62, GMFG, WNT10A, RUNX2, ZNF697, AGAP2, FAM110D, ZBTB16, GIPC2, ADGRL1, POSTN, CRMP1, CH25H, SCD5, CEACAM19, TCIM, RTKN2, NNAT, RTL5, IMPDH2, GBP4, AGRN, ATP8A1, MEOX2, INSYN1, ALDH3B1, LRP1B, BMP8A, HLF, TONSL, GABBR1, IL21R, FKBP11, SLC2A1, RNF182, EYA2, TCF15, SATB2, HOXB6, PPP1R26, ADH1C, CDK5R1, LPAR2, ZNF366, APCDD1L, SPRED3, ETV4, PCNX2, ASB12, KCNAB2, COMP, GRIA3, ZFP41, ARHGAP9, RNF122, ADAMTSL3, CD14, MYBL2, WNK2, SLITRK4, HAND2, PECAM1, IGF2BP2, TMEM198, HLA-DQB1, KDM4A, ZNF853, GOLGA8B, TM6SF1, FHAD1, GNLY, MAP3K10, HLA-DRB1, GDF15, MYMK, MEX3D, NACAD, LRRC38, IL11, DUOX1, CCN4, GOLGA7B, BCL9L, L3MBTL1, SLC25A22, ORC6, NHSL3, GIMAP6, ACTN3, ASB4, PLVAP, RFESD, CRTC1, GALNT5, CLDN15, FTCDNL1, MYLK2, PCSK9, CLSTN3, SAMD5, FAHD2B, AFAP1, MASTL, FABP4, BEND6, PPP1R9B, OSBP2, FAM222A, SOX8, CYP51A1, RAB11FIP4, RNF215, ADAMTS6, DLG4, NAT14, BCAS4, LRRC27, ITGA4, COL6A6, DACT1, AMPD1, PRMT2IP, S100A9, TERT, DKK1, SBNO2, LRP8, USHBP1, ZC3HAV1L, BMF, SNPH, QPCTL, FRMPD1, CNKSR1, HYAL1, KIF2C, PDK4, CEACAM16, EDA2R, KBTBD12, CCDC7, NUDT18, LOXL3, LAD1, GIMAP2, LCP1, ART3, CASP1, BUB1B, MCTP1, TPX2, TWIST1, CHST11, FJX1, TRAF4, RASIP1, DIRAS3, GNAL, PLEKHD1, C3orf52, IGF2BP1, FLG, SDSL, TYROBP, TWIST2, SCX, PAPPA, HOXB8, PCDHGA10, ZNF48, DPYSL5, SIRT6, GLIS2, VSTM2L, TTC39C, MOXD1, EYA4, SKI, COL27A1, PRX, GAS2, DTL, AGBL1, SPACA9, NRIP3, KIAA1958, CDKN2A, ARHGEF15, GALNT6, PTPRC, PCDHGB5, ECHDC3, FKBP10, PLIN5, NRXN2, KDR, CCN5, PCDH7, CIT, REPS2, ABHD15, SHANK1, SCG2, AIF1, MAP9, SLC6A9, FOSL1, TMEM273, KIF1A, BCO2, PPP1R13L, AVPR2, GIMAP7, EGFLAM, POU2F2, L1CAM, GSTM1, CMTM8, MFNG, PAPPA2, MYL2, HOXD9, SLC24A1, SLC4A8, LZTS1, CACNA2D3, C1orf115, P2RY1, STEAP1, QSOX2, LPL, MEOX1, CPT1C, ELFN1, PAQR7, RAB6B, SBK2, GDNF, IFFO2, KLF16, TIMP4, PKMYT1, KIF20A, ZC3H7B, SUSD4, SHCBP1, DBH, UTS2R, ARHGAP33, SRGAP2C, MBD6, FANCA, JADE3, KCNH2, BDNF, EVC, DHFR, FHIP1A, ZNF517, LYNX1, MEX3B, AQP4, HEPH, PCDHB14, HEY2, CAMKK1, NUDT11, EPHB2, SHROOM3, ADGRA1, TBX18, UBASH3B, FOLR2, SPATA2L, IL18, TBX5, ATP10A, ARMC9, YIPF7, CEP170B, SH2D3C, FASN, RASGRF2, SEMA7A, HAGHL, IGFBPL1, PBX2, SRC, MTCL1, CHRNA10, DIAPH3, MAOB, GRAMD1B, ABCB9, PCDH12, NMNAT3, SIX5, H2BC12, PRPH2, VDR, HLA-DMB, KIF7, C1QB, GIMAP8, SOX12, WHRN, GPR173, PTPN20, FMN2, CMIP, NBPF14, CNN1, TEPSIN, MMP16, IRX5, KRT80, PGBD5, KIF26B, CACNA1A, KLHL33, COL7A1, HS3ST3A1, EPHX2, CDK20, NPIPA1, TXNDC5, TROAP, INHBE, ANKRD34A, RABL2B, PPP1R3A, ST8SIA2, SMO, TMEFF2, XYLT1, RAB3B, AXIN2, FZD2, LYSMD1, CNIH2, TAGLN3, KMT5C, F2RL2, ERF, NPNT, LLGL1, MYOC, UHRF1, MRAP2, SLC41A2, CLIC2, DAGLA, MICALL2, ZWINT, P2RY2, ASIC1, TMEM176B, HLA-DQA1, ITGB3, UBE2C, ADGRE2, CD53, HSPA12B, PERM1, CPVL, MPP7, CLDN11, FLVCR2, LCAT, KCNK2, CA2, LIPG, CEMIP, AMY2B, TCF7, MGAT4A, RRM2, KDM1B, GDF6, PLXNA3, ADORA1, CENPI, LOC102724428, TINAGL1, FGD1, DRP2, FMO3, LMO1, GPIHBP1, ADAM12, FOXD1, H4C3, DACT3, DPYSL4, ANOS1, ANGPT2, ZSCAN31, DACH1, SSC5D, KIFC1, PTK7, RNASE1, AK4, USP6NL, PCDHGA11, SEMA3E, P2RY6, SLX4, CACNA1C, CFAP46, GPC6, UBE2QL1, PLEKHG4, POC1A, MMP11, TSPAN8, PSRC1, SEMA3A, C1QC, APBA2, ZSWIM4, GPD1, RGR, SPOCD1, WDR27, KIF11, IL33, LSM11, MYMX, SMOC2, DGKB, ZBTB42, CDC45, BCORL1, EFNA5, RELN, PCGF2, UNC13C, SSTR1, MRC1, SLC22A15, PODNL1, PPP1R9A, PRR12, ADGRG6, SEC14L2, KRT7, HMGA2, DUSP29, PEG10, PIPOX, ABAT, KBTBD13, BNC1, IRX2, CD38, NCAPH, ADAMTS8, CXCL14, RFX2, CNTNAP1, ULBP3, LRMDA, SACK1H, CDCP1, DMRT2, WNT11, GSG1, TRIM41, ITM2A, KANK3, TLCD2, AURKB, MYEF2, C4orf54, NT5C1A, CTXN3, GJA4, FAM180A, TMEM52, NPAS1, PCYOX1L, SOX17, CHRNG, ZNF469, GPR162, INCENP, ZNF81, LRFN3, SELENOP, KCTD15, BMP5, CABLES1, SYNGAP1, CDK5RAP3, AQP7, MAPK15, TMOD4, RSAD2, CNTFR, MMP14, ZNF385B, GSTT2B, TRAPPC14, HS3ST5, HSD17B14, NPHP4, IDO1, ERBB3, DOT1L, SLC4A11, PTCHD4, FAM107A, NAP1L3, CCNF, CD300LG, TPCN2, ASB11, NXPH4, GPC2, HOPX, VSIG4, ACSM5, SCN5A, NBPF10, ASF1B, OXTR, TRNP1, SLC29A3, TUBB2B, CD93, TMEM72, PRR5, SACK1D, FGF5, MOCOS, COL11A1, ALDH1L1, TMEM200A, CCNA2, EGR3, HLA-DPA1, TNNT2, CUBN, GIMAP1, TNFSF9, TNC, MYLK3, BICRA, RBP7, SLC67A1, PHLDA2, TMEM51, STC2, LRRC1, NICOL1, FXYD1, GLI2, ARID3A, ZNF618, ANKRD13B, CORO7, SFRP4, OTOF, ABHD17C, AFF2, SCN8A, COL5A3, CCDC71, IL20RB, MS4A6A, RNF152, FBLN7, LIMK1, NOTCH4, CCNB2, KIAA0753, SFRP1, TIGAR, STEAP4, ERMAP, ZNF710, PNPLA3, FANCI, FOXL1, KIF24, HCLS1, KATNIP, SARDH, SCARA5, FOXO6, EPHB3, SPAG5, ESPL1, SNCG, PTPRJ, SNAI3, SLC16A10, MICB, CLN6, ADHFE1, TCAP, RPL39L, B4GALNT3, ENTPD8, DOK6, KRABD3, PGPEP1L, ABCA10, C11orf96, CYSRT1, SH3PXD2B, SCD, TFAP4, KCTD1, BUB1, MXD3, SETD1A, PRR11, DUSP4, ANPEP, GREM2, NPR1, SMTNL1, ADAMTS7, PCDHGB7, SDC1, SNAPC4, CLIC5, B3GALT2, TNFRSF25, CYP4B1, ARHGAP39, PRF1, ANAPC2, SHISAL1, CRAMP1, HIGD1B, NLGN2, STX1A, ANXA3, COL8A2, C11orf87, PNMA8A, NDOR1, ITIH5, ADH1B, RPS17, KCNF1, HHAT, CTNNA3, AMHR2, FOLR1, CACNB3, PFKFB1, EMX2, FUT4, CARMIL1, RNF224, LRRC4, SORCS2, FOXP2, TRIM66, WFDC1, CENPU, ACADL, ABCB4, APC2, ADAMTSL1, USP35, ADGRF5, LPIN3, ACKR1, RNF112, KCNA7, BIRC5, HHIPL1, SH3BGR, RASGRF1, RNF227, IQGAP3, CALB2, SV2A, CD40, ASIC2, ANLN, ANO5, GAL3ST4, GIMAP4, OLFM2, EDIL3, CDC20, CELA2B, PBK, TRIM59, TECRL, PAQR5, NOSTRIN, CDH5, HYAL4, ZNF707, ARHGAP25, TIAM1, MYH1, ASPN, CPS1, PCDHGA12, BMAL2, C1RL, SHB, WNT9A, S1PR2, THBS2, ADGRB2, CA12, MB, MAP3K12, MMP17, KIF4A, ARHGAP11A, CX3CR1, CENPF, HIRA, TRERF1, ASB10, TRIM14, MAFK, ZBTB7C, ST6GALNAC3, KIAA1549, UAP1L1, GDF11, DNAJC12, ENPP5, G6PD, ATAT1, WASF1, FAM89A, PGGHG, GMIP, CIROZ, DLG3, FIBCD1, RECQL4, INO80E, MFHAS1, RAMP3, C1orf105, BTNL9, KIFC2, MAPK8IP1, LSMEM1, CLCN1, MYL4, ADRA2A, IGF2BP3, PLPPR4, HELLS, IER3, RSKR, VASH2, RAPH1, MYO5B, C1QA, MYCL, PPP1R27, P2RY14, TMEM171, PITPNM3, FOXF1, IGSF22, TRDN, SPTBN5, KIAA0040, C20orf96, ZNF628, ABCA7, NBPF8, KMT2B, SLC14A1, CLEC2B, LIF, PPM1J, LIPT2, INSYN2A, MYOZ3, PLBD1, SLC7A1, KREMEN2, SLC7A11, CMPK2, VWF, TNFSF4, CA14, HBB, ULBP1, ASIC3, SHD, BCL6B, NUP210, PHLDB3, AHNAK2, SLC45A4, ALDH1A2, SLC7A2, KLHL34, SLCO2B1, LGR5, PLXNB1, GTSE1, ZNF367, GNB3, FBXL19, DSP, APLNR, YPEL4, HUNK, SLC22A3, TMEM158, CASS4, MAST3, MYF5, GLIS3, HLA-DRA, MFAP2, KCNIP3, NBPF15, PRRT1, FABP5, ACVR1B, APBA1, CEP55, VAMP8, MELTF, BTBD19, CDC6, ADAMTS14, TOP2A, PPP1R16B, MARCHF4, BEAN1, EGR2, CA4, PRRT4, KIAA1549L, CA7, NTRK1, MAP3K9, NBPF9, CHRDL1, TMEM169, DMKN, NGFR, DIPK2B, TMEM35A, SERPINA5, PARD6G, TSTD1, TMEM108, SLCO5A1, SOX18, STAC, PACSIN1, DOK3, PIF1, PTPN3, FBXL18, SLC4A3, TRIP13, PTGER2, FANCG, DLK1, PLEKHA7, HOXC4, VWCE, ATP1B4, CIMAP1B, PLN, TMEM45A, CDYL2, RFX1, MCOLN3, TAS1R1, HELZ2, PWWP3B, PREX2, TNFSF10, TOX2, MELK, RAPGEFL1, SCARF1, LYVE1, MYOZ1, NRG4, ST8SIA4, ZNF280B, SH2D6, ICA1, FMN1, KCNG1, NTM, KIAA1614, CENPO, LRRK1, MTSS2, MAOA, MMP19, TRPV1, NINL, HSD11B2, NCS1, ABRA, THEM5, CDCA8, MNT, DBF4B, DIPK1B, FBP2, FMNL1, GADL1, GPSM1, CLCF1, ASB14, PSAT1, CBARP, MYF6, GAS2L3, B3GNT9, MEIS2, H2AC25, KIF18B, PTX3, SRGN, ESRRG, TYMS, IDI2, SLC2A4, TENM3, MYADML2, KCNQ4, C18orf54, DUSP5, LMNB1, FAM180B, AJUBA, DZIP1L, FRZB, ZC3H4, ENTREP1, SLC36A2, CDH2, EPS8L2, HHEX, SLC19A1, HOXB4, IZUMO4, C1QTNF6, PRR5L, SMCO1, PTPRF, NHS, SLC34A3, SARM1, PRRX2, LRRC30, SOX7, KIF23, TC2N, NPTXR, ZNF229, LCNL1, ZSWIM9, AMER1, EME2, SHE, HLA-DRB5, ARSJ, CHRM4, SPNS2, C3orf80, NR2F1, FSD2, PRELID3A, ANO8, ZFHX2, DLL4, ANKDD1A, TMEM150C, LRRC15, ZNF865, RIMS4, E2F7, ZNF503, XRCC3, ADGRG5, CHEK1, ZSCAN20, FAM234B, SCN4B, TET3, SLC6A17, PRSS12, RASGRP2, MS4A4A, TENT5C, SNAI1, FCHSD1, E2F1, ACSL5, HOXB5, PROSER3, MYPOP, NOG, CA3, MAPKBP1, FAT1, FAM171A2, DZIP1, PLK1, FRMD5, CADM2, PEBP4, COL13A1, CHAC1, GSDMC, CDT1, ZNF667, KLHL17, NEURL4, PYCR1, NRG1, SMTNL2, PRRG3, WDHD1, FBN2, ZNF70, MATCAP1, FHL5, HLA-DPB1, CELSR1, PPDPFL, TENM4, CACNA1H, LRATD1, HJURP, APLP1, SLC12A9, TIE1, HS3ST3B1, SLC22A4, NHSL1, CD74, MNMIP1, LSMEM2, RGS4, ICAM2, KIAA0513, AKNA, CDCA3, PLXNB3, SACK1G, S100A3, RNF180, KDM6B, HOXB3, KIF3C, MYCT1, ESAM, SLC44A3, SLC22A31, PSPN, UPK3A, SHC3, SCARA3, SETD1B, FAM162B, MYOT, SMPD2, CA8, HIC2, P4HA3, FMO2, DHRS7C, ADAMTS13, TNFRSF11B, PRRT3, CDCA5, GPR34, C1QTNF9, EFNA1, SRRM3, LRRC17, ADAMTS2, STIL, RERG, CPLANE2, FANCD2, CYP2J2

Column: mmc2.xlsx-11-TDMTvsFSM-geneID
Genes (731): FLT4, GDF15, CHRM3, CALB2, WNK3, ICAM2, SORCS1, IMPG2, ARHGAP36, ADGRG2, SLC7A2, MARCHF4, TMEM176A, VANGL2, EDA, CNTN4, PWWP3B, GADL1, EGFLAM, ATP8A1, DMKN, SMIM10L2B, SLITRK4, SSTR1, H2BC12, EMILIN3, SMTNL2, SLC2A4, TERT, KL, MYF5, ZBTB16, AGBL1, MPEG1, CD163, LHX6, FOXP2, SYK, PDE9A, CDH18, HBG2, MARK1, PRIMA1, ENTPD8, ARHGAP30, TENM1, TNMD, DCAF12L2, DIPK2B, LAIR1, DSC2, SEMA4A, MCTP1, HSPB2, ACTN3, MPPED2, KNDC1, TPPP, PDE6B, SH3BGR, XK, SMTNL1, SNAP25, OMD, FRZB, LCNL1, FSIP2, SH3RF2, IL11, NR5A2, KCNG1, USP6, HPGD, ATP8A2, FCGBP, VIPR2, LRRC7, ANOS1, NT5C1A, MTMR7, DACH1, DNAH2, FMO1, PCOLCE2, KBTBD12, OTULINL, SPSB4, MICB, UNC80, MYLK3, LY6H, SLC5A1, ST6GALNAC3, ENPP5, ARHGEF15, MYOZ3, RASGRP2, SOX17, APLNR, PDE3B, EYA1, MFNG, CD200, ADAM22, LONRF2, PLEK, EPB41L4A, FOXD3, LIX1, PRKCB, PPP1R16B, RFLNA, SH2D6, MYH11, SCARA5, FBN3, MAPK4, CPXM1, MYH6, PLN, GPIHBP1, SOX5, ANO5, ZNF525, ASPN, STOX2, LRRC38, SDK2, GJA4, CCDC88C, CADM2, C1orf115, ABCA10, S100A9, ZNF385B, FZD10, SLC16A10, ECRG4, TAL1, NCF2, FER1L5, LVRN, NTRK1, FGF9, PIK3CG, CISH, FZD3, CNTNAP2, PPP1R3A, SLC25A27, NTRK2, C14orf180, KBTBD8, RASGRF1, MTARC1, SPHKAP, HIF3A, GCNT2, MEOX2, TMEM176B, S100A3, KCNMB2, TACR3, NUP210, PABPC4L, PLCB2, MLPH, SLAIN1, NLGN4X, ANGPT2, CDC50B, FSD2, RANBP17, RPL3L, NOVA2, GABRQ, HLA-DPA1, CSF2RB, ITPRIPL1, RNF125, CBX2, PHACTR3, CPVL, ZSCAN31, GPC3, PTPRC, BCHE, STRIT1, TMEM40, GJA5, ESAM, GDF6, CCDC190, AKR1C3, OIT3, MYCT1, SLC1A7, SLC6A1, CXXC4, SLC24A4, FAM184A, PTH1R, RASGEF1B, ITGAM, RGS6, COL20A1, C1QB, SYCP2, P2RY1, ATF7IP2, SH3TC1, KANK3, FRRS1L, GASK1A, PLPPR1, COL9A1, MYF6, ADAP2, USHBP1, FGD5, FAM78B, BEND6, GIMAP1, CD40, C4orf54, FGD3, FOXF1, ERBB4, ANXA3, CHN2, CTTNBP2, KERA, NTRK3, STEAP4, AGTR2, C1QA, SOX18, SDSL, ACTG2, TMEM171, TMEM273, PTPRN2, ESRRG, MYADML2, TNFRSF11A, HCK, SEMA4D, SLITRK6, SP5, SIGLEC1, PIWIL2, SNCA, PCDH17, TCAP, LPL, NICOL1, SULT1E1, PENK, LINGO2, TNFSF9, NPY, TLR5, NRK, C3orf80, CHRDL1, TAL2, NPR1, FHIP1A, NOSTRIN, PLEKHG1, CEACAM16, ABCG2, TSTD1, ZNF391, DHRS7C, HBA2, BCL11B, MMP1, FOLR2, TMOD4, FBXO40, CELA2B, IL33, LOC102724428, GNG7, NPTX2, IL20RB, EFNA1, NEFM, MGAT3, HCN1, CA10, TRPC6, CD24, GBP4, CRISPLD1, CD84, CTNNA3, SMIM10L2A, CX3CL1, KIF5C, LRATD2, SH2D3C, MMRN1, PRPH2, ADGRF5, FOXL1, UBE2QL1, IGSF1, NOS2, FSTL5, FGF10, SACK1G, KANK4, C1QC, NKAIN2, PRSS35, CYP27C1, TM6SF1, GGTA1, FIBCD1, ADAMTS3, CACNG4, MOCOS, ZNF662, ADAMTSL3, PECAM1, DPP6, ZMAT1, KIAA0040, NAALAD2, TMEM108, FAM124B, DCLK3, FREM2, PRTG, SULT1C4, GRIK5, HLA-DRB1, CD53, LYZ, ASTN1, EPB41L4B, TC2N, MYO16, KIF26A, RGS7BP, TMEM72, ASB18, CERS4, ATP1B2, TMEM178A, CDKN2B, LRP1B, POU4F1, PNPLA3, BEND5, FRMD5, PODNL1, MRC1, ASIC2, DIPK1B, RARB, DOCK8, TMEM59L, MYCN, DSCAM, DOCK2, FCER1G, HOXB6, IRX2, CRABP1, PIANP, RPRM, WNK2, AMPD1, VAV3, CNTN5, EPHB6, HOXB5, NEBL, ZNF792, FOXD1, SCN11A, CCR1, LCP2, ALDH1A2, SFMBT2, WNT11, PLAAT1, ATP1B4, SLA, GIMAP8, COL22A1, FABP5, NLGN3, SNAI3, CHL1, PDZD2, NRXN1, RYR2, GRID1, SLC22A3, ACADL, CD14, TIE1, FAM184B, CD93, CDKN2A, GOLGA7B, SOX7, CLMN, PIEZO2, NCKAP1L, TMEM52, SBSPON, MSR1, MPP7, MARCHF1, MAGEL2, TRABD2B, LILRB5, LGI1, HBB, TBX4, SPOCD1, BCO2, HMGCLL1, NIPAL1, ASB11, MGAT4A, HLA-DRA, NRROS, ABRA, GPLD1, TECRL, TMEM255A, IL17B, VAMP8, DSG2, LRRC3B, MYH1, GRIA4, CD163L1, GCG, ARHGAP15, SYNDIG1, HHATL, METTL21C, DCHS2, ST6GAL2, TLL1, PIK3R6, ITIH5, SHISA3, EYA4, SPRED3, BMP5, SOX11, LSMEM2, CYBB, CH25H, GIMAP7, SOSTDC1, PSD, SELENOP, FAM180A, HAND2, SYT17, IL21R, MYO1F, C1QTNF4, TMEM132C, CLIC5, TNN, SV2B, SLITRK5, DLL4, CNTN1, GPR34, KIAA0825, SLCO4C1, CXCL14, KIF27, MEOX1, SLC24A3, SCAND3, MADCAM1, ZIC1, S100B, PREX2, SCN4B, IRF8, ASB15, PEG3, FGF12, GRIA2, ITM2A, LYVE1, KDR, DEF6, EDN3, CCL21, ASXL3, FBP2, PLBD1, MYL10, PTPN6, SLC16A14, ASB12, MYLK2, FAM89A, NPY1R, TENT5C, STAB1, DKK1, ARK2C, ITGA9, ZDHHC15, PTPRZ1, FOSL1, TRIM58, TMEM150C, OGN, TINAGL1, PROM1, CYSLTR1, RERG, GAS2, VWF, BTNL9, COL4A6, SHISA6, MOB3B, CHODL, MTUS2, SLFN13, PI15, PPP1R27, SLCO5A1, HEMGN, ZNF853, KRT7, HCLS1, FGF6, ADCY5, DIPK1C, SRRM3, CLDN1, SLCO2B1, TNFSF10, CD28, FABP4, TYROBP, GMFG, CSMD1, EPHA7, HOXB8, DCX, BMP7, NOS3, HHEX, ATP2B2, PTPN3, DMRT2, GALNT6, ST8SIA4, CA7, DTX1, SH3GL3, CNTFR, ADM2, HOPX, KCNT2, MS4A6A, TSPOAP1, ADAMTS17, PDK4, GNA14, ZNF467, THRSP, PKP2, PAQR5, PAX7, PPP1R1A, HCN2, IGDCC3, PRKCQ, HEY2, ELMOD1, GIMAP6, PCDH19, HLF, MYOZ1, SMOC1, CALML6, KCNA7, ALX4, SMOC2, ENPP6, HOOK1, ASB4, COL9A3, CYP2J2, BEGAIN, VSIG4, CACNB4, CCNJL, NKAIN4, CACNA2D2, IQGAP2, ENTREP1, FGF18, EGFL6, TNFRSF11B, CETP, CX3CR1, LGR5, MYL2, PHLDA2, GJD2, SHE, IL10RA, MYOT, PLVAP, TM4SF18, NXPH2, ZNF836, CADM1, KLHL4, MSI1, CSRNP3, WNT10A, KCNN2, OSGIN1, ADAMTS16, MS4A4A, DUSP29, ZNF681, LRRC4B, TRDN, CDH6, RNASE1, ALAS2, ABCC3, SLC4A1, SFRP4, CHRM4, SLC7A10, TMEM37, CYTH4, GFRA3, GIMAP4, FMN2, ECHDC3, AIF1, NELL1, C3AR1, LLGL2, ZNF385C, CACNA1G, RASIP1, GPR63, ZNF366, SLC35F1, PCDHB4, CXCL13, GYG2, CD37, DLK1, ILDR2, CORO1A, CD4, ADH1B, CD74, PCDH12, LRRTM3, CLEC3B, ADCYAP1R1, TCIM, ART3, COL2A1, PTPRD, GSTT2B, PPP1R9A, CA3, SRSF12, SCN2B, PLP1, FGF4, ZDHHC11B, ABO, NOTCH4, WDFY4, MB, THEM5, MS4A7, MERTK, SKIDA1, RTN4RL2, SOX10, KCNA6, SCARF1, LRFN5, CASP1, CDH23, B4GALNT4, SCG2, AVPR1A, HSPA12B, SRGN, HHIP, UGT3A1, OSTN, KLHL38, SPTA1, BCL6B, CALCR, GPD1, LCP1, P2RX3, CDH5, SPAG6, NRARP, CNTNAP4, ULBP1, ADAMTS19, EPHX2, PRND, SPNS2, PRRG3

Column: mmc2.xlsx-12-cMTvsAMF-geneID
Genes (1131): ACSM5, ATP10A, C3orf52, MAB21L1, COL5A3, TERT, TCTN2, TRIM66, KMT5C, CEMIP, ZNF710, PPP1R37, AKNA, L1CAM, RSAD2, LRMDA, CCNJL, BCAS4, RNF227, AK4, GALNT5, LRRC30, FKBP11, GDF6, IL11, NHSL1, CLN6, ADAMTS7, TMEM45A, TSPAN8, NPR1, TWIST2, G6PD, CMIP, POLR1G, PCDHGB5, COX4I2, PHOSPHO1, WDR27, ZNF493, LRATD1, RNF180, ABI3, TCF20, ZNF879, NBPF12, MOXD1, PCGF2, FOSL1, CDKN2A, KISS1, DMBT1, CA14, SLC6A15, NR3C2, CDCA5, LRFN3, SOX8, PRR12, UPK3A, NEK10, PPP1R1A, KCNH1, NDOR1, KANK3, SLC1A7, TMEM169, CA8, TRAPPC14, SPNS2, CHEK1, IDI2, FMNL1, CNKSR1, UBE2QL1, GJA4, PCDH10, CHRM4, ADCY2, FBXO27, ITGB3, SRC, HHAT, KIAA1614, ADM2, LCE3A, FANCG, PGGHG, DOT1L, VSIG4, SOX18, CCN3, ACE, IGF2BP1, BEND3, CIROZ, GALNT17, TCAF2, SEMA7A, C1QB, ERBB3, TMEM51, EN2, QPCTL, SCD5, IL18, HOXB8, ASIC1, CSDC2, ZWINT, CCDC71, PNPLA3, ZC3H7B, GLI2, S1PR2, ZNF628, SOX17, HCN2, COL13A1, JADE3, TC2N, TOP6BL, HLF, CTXN3, SIK1, HYAL3, LRRK2, RAMP2, CHRNG, KIAA1549L, OLFML1, SNCG, SCN5A, LLGL1, SDSL, LIMK1, PCSK9, HSPA12B, TENT5C, MMP19, LSM11, NOSTRIN, FCER1G, CASS4, PRR5, ADAMTS2, RGS5, APC2, ZNF100, PTCHD4, C6orf132, CENPO, MMP11, RAMP3, ARSJ, TNC, KCTD15, PYCR1, BICRA, SHROOM2, SLC12A9, MICB, PCDHB15, CABLES1, FOLR1, OXTR, ASPN, GNLY, KREMEN2, ANOS1, FBXO41, FOXD1, ADAMTS4, SATB2, CD93, ALDH1L1, PIF1, ABCA7, ANAPC2, FXYD1, COL4A3, CIMAP1B, FANCA, NPIPA1, SCG2, EPHX2, ART3, SARM1, DOK3, CD74, LRRC17, EPHB2, PCDHGA11, HGF, BMAL2, SPSB4, ADGRL4, B3GNT9, ZC3H4, ALDH1A2, CD14, FAAH, H2BC12, HLA-DRB1, HLA-DPA1, BCHE, RNF125, SHE, SH2D3C, PABPC1L, SFRP5, KRABD3, CEP170B, C11orf96, RNF122, CD24, ITM2A, SLC67A1, DACH1, NRG4, ADAMTSL1, TIPE3, LSMEM1, ESAM, ANO5, KIAA1755, RAPH1, ASPA, GRAMD1B, TENM2, TNNT2, ARMC9, HR, SLC19A1, RNLS, GIMAP2, SLC7A1, NAT14, MAP10, ITIH5, AIF1, PAIP2B, GSTT2B, SPAG5, CIART, PRMT2IP, CPT1C, LYVE1, GSDMC, FAM178B, KMT2B, PPM1E, TYROBP, ELAVL2, H4C3, POC1A, PRELID3A, TMEM145, PLAAT1, RAB3B, SLX4, ACVR1B, GIMAP7, MYOZ3, CLEC14A, PTX3, GDF11, PTK7, TAS1R1, RFX2, MAST3, QSOX2, FZD2, TMEM158, GDF15, EME2, LOC102724428, PPM1J, TRIM9, RET, HOXB3, LPL, FAM171A2, NOMO3, ASB10, AGRN, CD38, BCO2, NMNAT3, P2RY6, MEX3A, STEAP4, ZC3HAV1L, RNF215, CACNA2D3, STRIT1, CPVL, PAX8, AMPD1, CORO7, IFFO2, CDT1, HJURP, C1orf105, ASB15, IGF2BP2, IFITM10, NBPF9, RTL5, NMNAT2, ZNF707, TPD52, VAX2, PLXNA3, BTNL9, ZNF618, SHB, SHANK1, RRM2, TIGAR, ANKRD36, ST8SIA2, KDM6B, FBP2, NACC1, PEG10, CRMP1, TRIM62, PTGER2, MYL4, GPRC5C, HAS1, BMF, FUT4, NXPH4, DUSP29, WNT9A, ZNF273, PPDPFL, GGTA1, ARHGAP9, INO80E, SLC24A1, E2F1, ABCA6, PPP1R3A, TM9SF1, ABHD17C, RUNX2, BCL6B, ANGPT2, TENM3, ADORA1, SMCO1, PEBP4, LDB2, AJUBA, SAMD5, NR2F1, TNFSF4, SLC12A8, SCN7A, CADM4, SLC6A9, PRIM1, MS4A6A, DACT1, FBXL2, KRT34, SORCS2, MAMDC4, SPOCD1, APLNR, ESRRG, EPHB3, CDH5, GRK3, CCNF, CRACR2A, MDFI, SNPH, PDE10A, SLC38A5, TYMS, GIMAP1, SCN8A, NPR3, P3H2, SETD1A, GAS2, HTR7, NBPF15, GPC6, FBLIM1, DHRS7C, FOXP2, PCDHB7, TLCD1, LRP1B, GIMAP8, GCA, CNTNAP1, KIF23, TPX2, PAK4, MATCAP1, MESP1, EDA2R, FHL5, SMOC2, B3GALT2, SPINDOC, EXOC3L4, CCDC7, FZD8, SDK1, MPP3, MKI67, EVC, ASB11, CTSS, TLCD2, RABL2B, TRIM41, RFESD, TRIP13, NRG1, SLC17A9, DZIP1, FAM162B, UTS2R, CHRDL1, KLHL13, AHNAK2, ITGA4, TBX18, NPAS1, ETV4, SCRG1, FABP4, FLVCR2, BRSK1, GPC2, WNK2, ADORA2B, ASPNAT, TMEM273, COL22A1, CDON, ANLN, KLF16, NBPF14, ZNF556, ADAMTS6, CDH4, RECQL4, FGD1, HLA-DRB5, HHEX, RHPN2, PLXNB1, PTPN20, ABCG1, FGF5, ALOX5AP, AMHR2, CA12, ADGRF5, P2RY1, SDC1, NCS1, BEAN1, WASF1, PSRC1, PRRG3, RBP7, WNT11, TNFSF10, CPS1, CLCN1, SETD9, SLC6A13, APLP1, CCBE1, ZNF324B, XYLT1, ZNF48, RHOJ, SLC29A4, AQP4, PTPRF, CAMKK1, CCNB2, NICOL1, ANKRD13B, CTNNA3, MCTP1, GPR34, SLC22A3, DSP, CLDN11, ZNF697, MELTF, RSPO3, SV2A, PRPH2, MAP3K12, GBX2, ZFP41, SKI, GMIP, NGFR, CEACAM16, TMEFF2, MYLK3, HLA-DMB, GLIS2, KBTBD13, HELZ2, LRP8, SMTNL1, FBXL19, SCN4B, LOXL3, CHAC1, ADAMTS13, COL25A1, CDCA8, PLN, PCDHGA12, MAPT, NECTIN1, GTSE1, SH3BGR, ZNF43, DRP2, ANKRD65, TET3, KIF24, SOX12, PLK1, IL17B, KIFC2, FOXC2, FBN2, HS3ST3A1, BMP5, FOLR2, KIAA0513, NLGN2, C1QTNF6, C1QC, MMP17, HOXC11, PFKFB1, ADGRG5, ARHGEF15, ZNF14, DLL4, UBASH3B, ADAMTS14, FAM234B, FMO2, SPATA2L, FJX1, TMEM171, ZCWPW2, NINL, FNDC10, VSTM2L, CTXN1, SIRT6, APBA1, FKBP10, PDE1A, DOCK3, KIF2C, TTC39C, GPIHBP1, GIMAP4, MYCL, MFNG, TMEM176B, HSD11B1, MOCOS, COL7A1, ZNF8, ERF, CILP2, CLCF1, NPTXR, TM4SF18, SBNO2, FCHSD1, GJB2, NPPA, ARID3A, CDH2, SOX6, KIF26B, GYG2, ELAPOR1, ANPEP, P2RX1, IQANK1, ARHGAP39, VASH2, MBD6, MYPOP, DZIP1L, GIMAP6, AVPR2, MFHAS1, ELOVL6, ASB12, GOLGA8B, LMNB1, ZFP3, SEMA4D, IL33, ZNF687, LRRC1, CA3, LRRC27, SLC4A11, CBARP, TIE1, IDO1, SHD, BST2, LPIN3, GAL3ST4, ABCB9, PCDHGA10, MYBL2, XRCC3, KLHL33, PTPRC, TCF7, USHBP1, TNFRSF25, ULK4, MUC1, MEIS2, HLA-DQB1, MTHFD1L, POSTN, PLIN5, ANKRD34A, SEC14L2, PLXNB3, PPP1R14C, ADHFE1, CRTC1, MAOB, ZBTB12, SLC22A15, PPP1R27, SLC36A2, ITPKA, PBX2, RPSA2, LYSMD1, COL27A1, USP6NL, CLIC2, ANKRD36C, SPRED3, TMEM52, CDK20, ZNF503, SUSD5, IGFBPL1, UNC13C, ASF1B, ADAM12, CCNA2, GLIS3, MTCL1, CHST11, MICALL2, HYAL4, KIF20A, SLC41A2, DBF4B, AMY2B, HLA-DPB1, NACAD, SCD, TUBB2B, CLBA1, KIF7, EPB41, LYPD6, SALL2, NRCAM, FAHD2B, SCARF1, OTOF, DIPK2B, IGF2BP3, UBE2C, SLC16A10, SERPINA5, RERG, EFNA1, HOXB6, RASGRF2, IRX5, LRRC38, FBXL18, MISP, APCDD1L, DUSP5, CDYL2, SHISA9, DLG3, RCOR2, CACNB3, ANO8, CYP4B1, INMT, EFNA5, DIPK1B, NKD1, HOXC13, DLG4, INCENP, LYPD6B, PRRT4, CHEK2, LIF, KRT7, PREX2, GLI1, H3C6, S100A1, MB, LCAT, TFAP4, DIRAS3, NTNG2, PIPOX, ACSS1, TNFSF9, HLA-DQA1, CFAP46, MMP14, CIT, SIX5, MELK, S100A2, ROM1, DLK1, BIRC5, ACADL, HMGA2, PPP1R13L, COL10A1, MAPK8IP1, MISFA, NOG, KIRREL3, CX3CR1, GPR173, NUP210, SEZ6L2, PCDH7, PRR7, FAM149A, DUSP4, ABCA9, ACKR1, TIAM1, SLCO2B1, BCORL1, CCL2, ST6GALNAC3, DMRT2, CD40, TENM4, PPP1R16B, FOSB, MAPK11, PAPPA, SORD, CHRNA10, MYMK, HIGD1B, PGPEP1L, ENPP5, HEY2, HOXC4, SCUBE3, SPIN4, HEPH, IQGAP3, GABBR1, TECRL, LYNX1, BCAS1, SLC45A4, PCDHGB2, FMO3, SBK2, USP35, MYCT1, GSTM1, THBS2, SLC14A1, VDR, LZTS1, KCNJ6, ADH1B, CA4, SYT1, TAF4, NUDT11, FTCDNL1, LIAT1, COL21A1, EMCN, PGBD5, P4HA3, WDR76, CLEC3B, PROSER2, E2F7, HIRA, CLIC5, SCX, KIAA0753, PHLDA2, ABCC3, RGN, AMER1, CRAMP1, MAPKBP1, CDNF, NRIP3, SPACA9, PODNL1, SNAI1, HOXB5, C1QA, EDIL3, PRSS12, SLC4A3, KIF3C, SPARCL1, SLC7A11, HES2, PAQR7, TMEM200A, CGNL1, ZSCAN22, MYMX, PLBD1, MS4A4A, MEX3B, ATAT1, PCNX2, C1QTNF9, FAM222A, EDNRB, THAP9, MTSS2, CDC45, PRR5L, GPSM1, HOXB9, DPYSL4, GATD3, SYNGAP1, SOHLH2, PCDH12, IFI27, METTL18, CBX8, ABCB4, BEST1, TNFRSF1B, RNASE1, PAPPA2, ZNF446, SNAPC4, PPP1R9B, CDC6, KCNK2, CMPK2, CARMIL1, PCDHGB7, CD300LG, UAP1L1, TOP2A, KLHL17, GUCY1A2, ANXA3, EPS8L2, DGKI, TNFRSF11B, FAM180B, COL11A1, FGD5, DACT3, MFSD2A, ZNF441, FAM107A, NUDT18, FOXO6, CDCP1, ZNF70, NPNT, TCIM, CADM3, C22orf23, LIPG, MASTL, GDNF, CHSY3, ITGA10, CASP1, ADGRE2, MAP2K6, SOX11, CDCA3, CPNE7, RGS4, GPRC5A, ZNF865, MAP3K10, TRAF1, SACK1H, F2RL2, ICAM2, SACK1G, MEOX1, C1RL, SMO, KCNIP3, PHLDB3, NCR3LG1, FASN, DISC1, PRX, NDNF, SOX7, STC2, RFX1, CCNE1, OLFM2, CLSTN3, LCP1, KRT80, ALDH3B1, C20orf96, INHBE, GMFG, MEX3D, DPT, ZBTB7C, DHFR, ZSWIM4, FRMPD1, RUNX1T1, FLG, ABHD15, TRNP1, SSC5D, ADGRB2, MFAP2, LMO1, CEACAM19, RAB6B, MAFK, KDR, KDM4A, ZSCAN20, RGMA, IKBKG, ADCY7, LGR5, GJD4, FLRT3, SEMA6D, SLC25A22, ZSWIM9, CDK5R1, P2RY14, NPHP4, SHCBP1, TONSL, TRAF4, S100A9, FAM110D, CXCL1, PRR11, TSPAN18, TCF15, FLT1, ERG, MARCHF4, GLIS1, SMTNL2, ZNF229, PNMA8A, KCNQ4, ADGRL1, TMEM88, ZBTB42, HBB, RORC, CSF1R, CDC20, ABCA10, UHRF1, TRERF1, FHIT, SERPINI1, FOXM1, NEURL4, ADAMTSL3, STX1A, BNC1, SETD1B, DAGLA, ZNF785, PDK4, NRXN2, PCBP3, NHSL3, PCDHB14, NTM, PROSER3, HTR3E, PKMYT1, SHROOM3, PACSIN1, FMN1, DIRAS1, MYH14, CXCL14, SARDH, MGAT4A, ADH1C, TOX2, MASP1, MXRA5, ZNF517, PTPRJ, PDGFD, OSBP2, CCN4, NNAT, ZNF469, SLC2A1, EGR2, PPP1R26, MNT, KIAA0040, IGSF22, AFAP1, KLHL34, SELENOP, MYOC, ADRA1B, SPTBN5, ACSL5, RSPO4, NOTCH4, GPRIN1, ELMO1, KIFC1, ARHGAP25, PRF1, HOXB4, TRIM14, HOXA9, SH3PXD2B, MRC1, ADCY4, ASB4, CNTFR, KRT17, AK5, PI16, BTBD19, ERMAP, TWIST1, KATNIP, ICA1, CD53, PSAT1, MEPCE, SCARA3, IL21R, CACNA1H, ARSI, GKAP1, HAGHL, SCARA5, FBLN7, COL8A2, RNF182, IQCJ-SCHIP1, DNAH1, GUCY1A1, GBP4, BDNF, ACTG2, KCTD1, KCNG1, PIMREG, MREG, VIT, PRKAR2B, BCL9L, KDM1B, PERM1, VWF, IER3, IKBKE, KIAA1549, RAC3, C1orf115, PCYOX1L, FAT1, LAD1, GNAL, HLA-DRA, CA2
